Paper: PMC11292192
Source: Rummagene, which extracts columns of genes from supplementary tables. Genes are given as human symbols even where the study used another organism, and not in the table's order.

Column: ccr-23-3468_supplementary_table_s1_suppts1.xlsx-ST1_HemeCancerGene-Supplemental_Table_1_List_of_genes_with_known_relevance_to_hematologic_cancer
Genes (932): SPECC1, SOX9, SRGAP3, IDH2, HOXA13, PRKCI, TYK2, ZMYM3, SET, FHIT, PABPC1, FCRL4, RYBP, REL, VHL, XBP1, IKZF1, SH3GL1, AXL, FIP1L1, PIK3R1, CD74, SNX29, VEGFA, WWTR1, BCORL1, DNMT3A, BCL2L11, FLCN, HMGA2, ITK, TNFAIP3, NTRK2, SEPTIN9, ATR, MDM4, GLI1, RAD50, DICER1, H3-3A, KLF5, CD79A, TMPRSS2, MYCL, NOTCH3, NOTCH2, AKAP9, CD28, CTR9, MEN1, HOXB13, NTRK1, ZRSR2, APLNR, TP63, MBD6, LTB, CTNNA2, PDS5B, SPRED1, DAXX, PDGFRB, NCOR1, FEV, N4BP2, TBX3, MLH1, KAT6B, CCR4, STRN, PIK3CG, ARID4B, SMG1, PIGA, HDAC4, CIC, ELF4, AXIN1, IL3, PPARG, FLT4, IRF4, WHR1, ERG, CHST11, STAG1, LYL1, NFKB2, MSN, RICTOR, FUBP1, NDRG1, KSR2, SBDS, SMAD2, IGF1R, SETDB2, SS18, TET1, IFNGR1, RPL5, EML4, CALR, DUSP4, MYH9, TMEM127, ERCC3, NUTM1, MLLT11, LEF1, NRG1, SUFU, HSP90AB1, NUMA1, PSIP1, MAFB, DDB2, ERCC4, PDCD1, NCOA4, ACTG1, PIK3R3, ROS1, UBR5, PMS1, RB1, FOXR1, CDK6, SHOC2, EZH1, BARD1, NCOA3, AKT2, PMS2, CUL3, HIP1, CDKN2B, SRSF3, CRBN, CTLA4, AR, ASXL1, LCK, CARD11, PWWP2A, EZR, ATF1, EPS15, BTK, PTK6, JARID2, RSPO2, RPTOR, FBXW7, IRS4, CEP89, GTF2I, USP44, PTPRK, NUTM2B, SPEN, RPS6KB2, EPCAM, NRAS, MLF1, LIFR, MAX, PHF6, TCF3, MAML2, RNF43, TRG, ACVR1, MPL, KDM2B, GREM1, IKBKB, KDSR, ABI1, BCL10, IGF2, EGFR, PAX3, AURKA, WWP1, SALL4, CYLD, H1-3, ALDH2, CDC42, PATZ1, NOTCH1, PDCD1LG2, TSHR, PTPN6, ARID2, TP53, MYB, ARID1A, PIK3CA, TSC1, SOX2, CSF3R, ETAA1, BCL2L12, PRKN, CDK8, RAD51B, RABEP1, PRKACA, KMT2B, ARID5B, NR4A3, ELK4, TCL1A, ACSL6, VAV2, KLK2, MYD88, PAX8, ASXL2, NFKBIA, FGF4, CHEK2, SERPINB3, SRCAP, CLTCL1, HNRNPA2B1, RBM15, ELL, IRS2, ARID1B, IRS1, SDHB, WDCP, CBLB, SLC45A3, STAT6, FGFR1, KIAA1549, NUP98, RRAS, KMT2E, IL6ST, MAPK1, NACA, BBC3, JAK1, MEF2D, PRRX1, MSH2, RHEB, ZNF384, RAB35, FOXA1, RAD51, HOOK3, RAD17, MITF, ARID3B, KAT7, BRD3, SYK, HERPUD1, KMT2C, PRCC, TAL2, AJUBA, PER1, YLPM1, ARHGEF28, NBN, SOCS3, NFIB, MTCP1, RPS6KA4, MUTYH, FSTL3, TENT5C, TAL1, FBXO11, MEF2B, CTNNA1, PAFAH1B2, FOXO4, CNOT3, RUNX1, PRDM1, NCKIPSD, PIERCE2, MYO5A, RARA, YAP1, ERBB3, MST1, FH, SMARCD1, DTX1, COL2A1, RAD51C, FBLN2, KANSL1, PCDH15, SS18L1, NCSTN, NTRK3, INHBA, GOPC, SPRTN, SOX17, SMYD3, SDHC, ZCCHC8, BCL11B, TRAF5, ABL1, LYN, TNFRSF17, FOXO3, DIS3, ECT2L, DOT1L, RBM10, PBRM1, SETD1B, PTPRT, KIF5B, DCUN1D1, PARP1, EGR1, PTEN, PTPN13, CLP1, GATA3, ICOSLG, PTPN2, NSD3, WNK2, CTNND2, H1-5, SIX2, DUSP22, AFF3, FGFR2, RTEL1, ARHGAP35, PDE4DIP, ZBTB16, GRIN2A, SDHA, RUNX1T1, IL21R, ESCO2, DEK, SFPQ, RPN1, LSM14A, TEC, E2F3, WAS, NKX2-1, GNA11, CTNNB1, HOXC13, STK11, FAT1, PAX5, SH2D1A, GSK3B, CEP43, YY1, HLA-B, TRIP11, ABRAXAS1, TRRAP, FOXP1, AXIN2, FGFR3, RALGDS, NTHL1, MAP2K4, IGH, CREBBP, TPM4, HRAS, IGF1, INPPL1, HDAC7, RAF1, RFWD3, IDH1, STAT5A, POLD1, DDR2, H2AC17, MAP3K14, EIF3E, NFATC2, HOXD11, DDX6, EZH2, SGK1, AURKB, CD274, GOLGA5, DDX41, MYCN, ZNF750, CDKN1B, MAP2K2, INPP4B, DDX5, SFRP1, KLF3, SDC4, TFG, TPR, AFF1, PML, SF3B1, MSH6, YES1, PGR, TFEB, MUC4, SMAD4, PIM1, PAK1, PMAIP1, CDC73, SOCS1, RRAS2, NF1, ETNK1, EIF4A2, ATP6V1B2, KMT2A, MAD2L2, BLM, AMER1, RAC2, BRD4, RAC1, COP1, RMI2, CHIC2, STAT3, ACSL3, CREB1, ATM, JAK3, PHOX2B, BCL9L, BRCA1, XPC, MLLT10, HLA-A, CDKN1A, BIRC3, KDR, ATXN2, CSMD3, CHD4, PTPRS, NF2, SDHD, LRP1B, MTAP, MSI2, POT1, ERRFI1, CRLF2, COL3A1, MGAM, RAD51D, MCL1, GAB2, EPAS1, B2M, CCR7, KTN1, SHTN1, NUP214, USP6, SDHAF2, MET, SOS1, CDH10, EED, DNAJB1, JAZF1, MLLT1, DDX4, PPFIBP1, STIL, SIRPA, HSP90AA1, MSH3, IGF2BP2, AGO1, TLX1, PLCG1, PPP2R1A, RECQL4, TP53BP1, BAP1, BUB1B, MIDEAS, SND1, CCNE1, MECOM, FAS, CNBP, ERF, FAM131B, EPOR, ACVR1B, TMSB4X, ARAF, TRB, PRF1, CDX2, SETD2, ZFP36L1, MNX1, TRIP13, EWSR1, CBL, EXT2, GNA13, H3-3B, MUC1, PTPN11, CASP8, NPM1, MGA, JUN, SIX1, TRAF3, NSD2, SHQ1, IL7R, ROBO1, ABL2, CPEB3, ACKR3, ALOX12B, NT5C2, MSI1, BMPR1A, FANCL, DGCR8, PRKAR1A, MRE11, CBFB, KMT2D, CANT1, INHA, AFDN, CD79B, POLE, NUF2, DNMT1, CNTRL, RNF213, BCL2, GPHN, PTPRB, NCOR2, LMNA, GRM3, ATIC, CNTNAP2, RANBP2, FGF3, EPHB1, MGMT, FLI1, PALB2, FGFR4, OLIG2, P2RY8, RPL10, SCG5, YWHAE, CDK12, SMAD3, CREB3L1, CDH11, FANCA, SKI, APOBEC3B, MLLT3, TLX3, TNFRSF14, LASP1, MN1, ELF3, ZFHX3, MAF, SFRP2, MYC, HOXA11, TFE3, FCGR2B, BRCC3, HOXA9, ERCC5, BCL9, FNBP1, PBX1, S100A7, MST1R, TBL1XR1, GAB1, SMARCE1, NADK, FANCE, CCNB1IP1, NUTM2D, FYN, MACC1, SLC34A2, GNAS, CUX1, GNA12, PAX7, SH2B3, NFE2, EP300, KNSTRN, NFKBIE, CXCR4, HMGA1, FOXF1, FANCG, ANKRD11, SMO, ERBB2, PIK3R2, PPP6C, ARHGAP26, CCND3, BCL7A, CMTR2, BCL11A, BRCA2, THRAP3, HGF, KIT, KLF4, MAP3K1, TGFBR2, EXT1, HLA-C, MUC16, RAP1GDS1, CLTC, KAT6A, PDGFB, AKT3, NONO, KDM5C, CHD2, KLF2, RASA1, PRDM16, ZBTB20, TCEA1, IKZF3, NOTCH4, LZTR1, FURIN, LRP5, PTCH1, ELN, LMO2, FOXL2, TRIM33, FES, CDKN2C, ARHGEF10, IGL, RHOA, ARHGEF10L, CAMTA1, SPOP, IL2, CD276, LATS1, ALK, VAV1, BCR, RIT1, FANCF, CD58, TCL1B, CDH1, NSD1, CEBPA, LARP4B, KDM6A, TET2, GNB1, ERC1, LMO1, SSX4, WIF1, PTPRC, KDM5A, ID3, SUZ12, FGF19, POLQ, PTPN1, HOXC11, CHCHD7, ZEB1, CACNA1D, INSR, KRAS, TFRC, RECQL, H4C9, EGFL7, WRN, SFRP4, CASP3, ARHGAP5, SEPTIN5, CRKL, XRCC2, BTG1, CYP19A1, FAT4, CRTC1, RRAGC, ESR1, DROSHA, SESN3, VTI1A, WT1, CCNQ, FUS, EZHIP, PGBD5, ETV6, LCP1, RPL22, DNMT3B, DDX3X, PDGFRA, POLG, CTCF, PTPRD, BCOR, PICALM, IGK, POU5F1, CDH17, CSF1R, PAK5, SOX21, ROBO2, DDIT3, ETV4, CIITA, LPP, HOXD13, TRD, LATS2, USP8, SMARCA4, CCND2, KLF6, PRDM2, HIF1A, ETV5, MED12, XIAP, MDM2, AKT1, APC, EBF1, BRAF, NCOA1, CLIP1, ARID4A, GATA1, SAMHD1, LAMB4, BCL3, SMARCB1, COX6C, PREX2, TET3, A1CF, PPP2R2A, CARS1, ZMYM2, TGFBR1, PLCG2, EP400, RHOH, CYSLTR2, MRTFA, ZNRF3, PPM1D, SESN2, CCNB3, SETDB1, ZNF318, PLAG1, MAP2K1, TOP1, TFPT, PIK3CB, EIF4E, KEAP1, MYOD1, DCTN1, NAB2, MAP3K13, FANCD2, H1-4, EPHA7, COL1A1, SLFN11, CDK4, ARHGEF12, PCM1, MYH11, CCNC, FOXO1, GMPS, CDKN2A, TSC2, SRSF2, SMARCA2, TRA, KNL1, TCF12, RSPO3, BAX, RAD21, TPM3, CRTC3, ZBTB33, GATA2, REST, HEY1, ACVR2A, SMC1A, IRF8, FLT1, QKI, ARID3A, MALT1, ATXN7, MTOR, H3C2, ETV1, NKX3-1, HNF1A, SETD1A, SSX2, ZNF521, CBFA2T3, SSX1, ERBB4, SMC3, LTK, LHFPL6, NCOA2, HDAC1, BCL6, BTG2, ZNF331, EPHA3, DNM2, GPS2, TCF7L2, SP140, MOB3B, SRC, TRAF7, LUC7L2, MAPK3, XPO1, ERCC2, USP9X, LRP6, BRIP1, GAS7, FLT3, SLX4, BIRC6, ASPSCR1, FANCC, TERT, NIN, TRIM27, IRF1, TAF15, IKBKE, POU2AF1, AFF4, U2AF1, PIK3CD, OMD, SESN1, STAT5B, SEPTIN6, XPA, NFE2L2, GNAQ, SETBP1, JAK2, DDX10, BACH2, MLLT6, KCNJ5, CCDC6, HLF, CHEK1, RET, ATRX, PRKD1, TNC, CREB3L2, CCND1, STAG2

Column: ccr-23-3468_supplementary_table_s7_suppts7.xlsx-ST7_SpecificChGene-Unnamed_1
Genes (158): ADGRE2, IL10, PILRA, MANSC1, CDH5, TIMD4, CPE, SIT1, SIGLEC1, TNFSF12, TREML2, FRZB, CRLF1, F7, CDH6, NID1, CD300E, NID2, EPHB4, AXL, APP, CLEC6A, CD244, ADGRE5, CD300C, FCRL2, SLAMF8, FGF2, PLA2G15, CRTAM, FCRL3, DSC2, KLRB1, CD200R1, HGF, LILRA5, ENG, CCL5, GCNT1, CLEC11A, CD48, TNFRSF21, MDK, LAMA4, TFPI, LILRA2, LILRB1, CD300LF, PDGFB, LY75, PRTN3, CLEC7A, CDH3, ADA2, COL4A1, PEAR1, LAG3, CREG1, ICAM3, CD160, IL12B, IL12RB1, CD14, SLITRK2, ADAM15, CD8A, FCRL6, GALNT3, BGN, CLEC4A, IGFBP7, THPO, IFNGR1, ATP6V1D, ITGB2, VSIR, PDGFA, SPOCK1, FLT3, VSIG4, SIRPB1, CLEC4D, PAG1, TNFRSF9, RNASET2, CCL3, XCL1, SORT1, TNF, VEGFC, TNFRSF4, CD164, CXCL11, TNFRSF1B, DDAH1, APOM, MAP2K6, SERPINA11, CCN2, FYB1, RSPO1, VCAM1, RASSF2, IFNLR1, PILRB, CD274, GP1BA, SPARC, SIGLEC6, CLEC4C, ADGRG1, PLIN1, CPB1, ADAM8, SKAP1, CD28, EGF, SLAMF1, EPHA2, FOLR2, FCGR2A, PCDH17, PGLYRP1, AMIGO2, DLL1, TNFSF13B, SCARF1, SDC4, FASLG, PRCP, OSCAR, BIN2, IL17RA, SIGLEC7, CD79B, CD1C, SFRP1, KAZALD1, SIGLEC5, IL18BP, GFRA2, FLT3LG, DIABLO, PROC, ANGPT1, TFPI2, SIGLEC10, SEMA7A, CD5, LY9, SLAMF6, IGSF3, TNFRSF8, C1QA, RETN, LILRB4, ICAM2, LRRC25
